Paper: PMC5678572 (part 1 of 2)
Source: Rummagene, which extracts columns of genes from supplementary tables. Genes are given as human symbols even where the study used another organism, and not in the table's order.

Column: 13287_2017_701_MOESM2_ESM.xlsx-Supplemental_table_1-GENE_SYMBOL
Caption: cells; 574 cells passed quality control. Subsequently, most variable genes were selected (Additional file **2**)  Genes used for first-level (Supplemental table 1) and second-level (Supplemental table 2) clustering. (XLSX 132 kb)
Genes (2321): CKB, ZNF266, CENPE, MORC2, DPEP2, HERPUD2, PIM2, PTGES3, CTSG, GABPB1, TM4SF1, RAB20, RAB2B, CBX1, PRDM1, MEGF9, AKR7A2, RNASE1, GCLC, TSC22D1, LILRB2, SLC41A3, RFX8, SKAP2, IFITM10, NSUN2, MS4A4A, THRB, IRF2BPL, GLRX2, SNRPG, CTSZ, PERP, HOXA10, RGS10, PSMD10, MNS1, MBD1, RELL1, TRAPPC3, SORT1, DCAF5, RARRES1, PTPRK, SLC35H1, ARMH3, SLC36A4, TXNDC16, TMEM39A, JUP, TAB3, EFEMP2, GPR132, BMF, DBN1, GATD1, CDC42SE1, C17orf58, NT5C2, GOLPH3, IFIH1, B4GALT1, NGLY1, GSTA4, GNG5, TYSND1, CHKA, RHEB, HIBADH, HOMER3, CES1, KIF3A, EDIL3, VAMP8, RPRD1A, FAM219B, RASL12, PLXND1, SERPINE1, IL17RD, BNIP3, GNS, EPOR, MRPL21, DOCK4, LGALS1, CWF19L1, RNASE6, HSPBP1, SH3GLB2, DENND11, NTN4, PECAM1, TBC1D8, ACLY, SLFN11, BCAR3, ROBO4, DENND5B, SAA2-SAA4, COL4A1, PCOLCE2, SMC6, LITAF, FMO3, IGFBP7, PSME2, BTNL9, SEPSECS, LDOC1, TNPO2, TFPI2, ASB6, ANGPT1, NDUFA10, SNX4, ATP5MF, STMN3, NFRKB, F13A1, NR2C1, ETF1, KIF16B, PBRM1, CYGB, SLC5A6, PSAP, DDX23, CCDC88A, ME1, FHL1, FEZ1, CYS1, IRX2, C11orf96, SLC7A7, BCAP31, ZNF529, HMGCLL1, NRBP2, RMDN3, MTIF2, CASK, NCOA6, AMMECR1, IFFO2, SAMTOR, LRRN4CL, GNPNAT1, SIGLEC1, RFLNB, CTSB, TICAM1, DPAGT1, DNAAF9, FEZ2, MYCBP, FASTK, RFTN1, FADS1, PTMA, INTS2, SBNO2, SIK3, INPP5E, CMTM6, RNF122, TMEM129, ILKAP, PGAP6, SHROOM1, BCL9L, ATR, TAF1D, SVEP1, PPT1, FBXW11, ACTG1, SH3PXD2A, ADH1C, CAMK2N1, ATAD2B, BBIP1, LEMD2, TUBGCP6, PTAR1, DNAJB1, FNDC1, CHIT1, NSFL1C, DLG4, SDC4, S100A4, FHOD1, RBM43, PRDX3, OTUD1, AMPH, MEIS2, TBC1D9, HEATR5B, ABLIM3, C22orf39, NMB, SLC35B2, OPHN1, MPP1, OSBPL1A, ERF, GMIP, STAB1, KLHL28, GGCT, TOB1, CCL22, FABP5, NINJ1, HYCC2, DDIT3, RAB14, JARID2, SMURF2, RGS1, NPAT, ARMC1, ADAM9, MED7, GFRA2, UBR1, SRP68, HOXB7, METTL4, IL6, IQSEC2, NR2F6, SLC43A2, ZFYVE26, STARD13, RRAS, DUSP4, DESI1, CLPX, TLE2, C11orf68, TWF2, ALCAM, SIKE1, CD52, MCC, DGCR2, KIF13B, CHMP1B, TFB2M, RELA, SLC8A1, DCTN3, EID2, ESF1, PIGS, CAV1, TNS3, CFL1, HACE1, CEP152, PCNA, ADA2, IMMT, PAPSS1, PALMD, SOCS1, CLASP1, TYW1B, FOXRED2, ZNF322, MS4A7, DENND4A, WIPF1, LSM12, INIP, ZNF124, ARSD, FZD5, RBP7, HSP90AA1, WDR12, YARS1, RPS6KA2, OSTM1, TFEC, TEX10, HAUS4, PBX4, DOCK9, C1QTNF2, GNPDA1, S100A11, FHL2, SMC1A, TXNDC12, MEX3B, DALRD3, PDHB, OLFML2B, CTSS, ADAMTS5, ZDHHC6, NAGA, ITGB5, TIMP1, EIF2AK3, CD36, ARMCX6, SLC11A1, RAB3IL1, FAM20C, ST14, HACL2, PDCD7, ARNT, MMP9, MYO1F, XXYLT1, SNX14, SH3BGRL3, EIF4E3, GCH1, CA2, SPRY4, F11R, LARS1, APOD, MSR1, KIF5B, SRSF9, PLIN2, LOC728392, INTS14, MRPS27, SMYD4, MID1, VPS37B, NEK3, STRN4, EMC8, IFI6, MFAP5, MFAP1, CHLSN, ERO1B, PPP4R1, ANKRD44, SF3A1, BLTP3B, C1QA, TSHZ3, RNF41, REL, LGR4, ANKRD40, AQP3, ITPKB, NSMF, NQO1, ARHGAP6, EIF2B4, USP32, RRP8, AKT1, CORO1C, PRKAB2, SDR39U1, PDRG1, LYVE1, ICMT, SMG9, ATP5MGL, C5AR1, RNF145, CHID1, WWTR1, NFE2L2, LUM, FXR2, VSIG10, STARD7, GK, TLR5, FAM111A, ABHD17B, MCM3, CCL18, TRUB2, PLXNA4, GLB1L, XCL2, HSPA13, EVI5, CHTF8, HNRNPLL, IL1R2, SSU72, ATP5F1E, ENG, SIGMAR1, HLA-DRB5, SNX10, AREL1, A4GALT, FAM20A, CD99L2, PUM3, IGSF6, DCAF12, FANCL, CD84, ID2, ABI3BP, EMC1, FNDC4, ACTR3, MPLKIP, SHMT1, FABP4, XYLT1, TBCC, TRAF1, EZR, TRADD, CLU, HDAC2, NR4A2, ADH1A, VCAN, TMEM256, SFRP2, WDR74, FASTKD1, TGFB1, RABL3, TNFRSF21, SATB1, BET1L, MDN1, KCNMA1, ARFGEF1, MREG, ATXN1, LILRB3, TGFBI, LRIG3, FOS, EFTUD2, WDPCP, ATAD2, PDE2A, PAIP1, ENOX2, FBXO32, GPC4, IFI27, FERMT3, KRAS, ZNF350, PRR14L, TAF6, SEMA3C, PAK1, BRAT1, TARBP1, EREG, ADNP, SVIP, GORASP1, SPRED2, EGLN1, FAP, KPNA1, QNG1, PIP4K2A, AKIRIN2, IGSF10, MIF4GD, FERMT2, BCL2A1, HSPA5, CRLF1, SOS2, TFIP11, TAF1C, FTL, DENND6A, RANBP3, FAM180A, PRKAG1, SCO2, TMEM237, KIAA0040, CDC42EP4, RTL5, ZNF641, TUBA1B, RGS16, PHF8, PSTPIP2, CXCL5, TFRC, DUSP2, HINT2, POLG2, HCFC1, LACTB2, SLC8B1, TREM2, EPS8, TSPYL1, TP53I3, MAP9, IVNS1ABP, SMARCA1, LGALS3, C1orf54, FBXL12, DDX56, MT1G, COL16A1, JPT1, RNASET2, NEMP1, PPID, PHKA2, EVA1B, HES1, CREBZF, GANAB, ZW10, MMP24OS, SYNJ1, COL6A3, TRIR, ALDH1A3, SPARC, RASA3, GPR84, SPTLC2, MRPS28, TCTN3, PIK3R5, NIPA2, C1QBP, MMP19, PARP6, DUSP11, CDC14B, DNAJC27, NOMO2, C3AR1, TTC39B, RPA3, COPS9, FRMD4B, CEP104, RICTOR, PRKX, DICER1, TXNIP, LEO1, PYCR2, ARHGEF2, ZNF558, H2AZ2, CYTIP, EPG5, EXOC8, NFKBIA, CNPPD1, SPRYD3, FGL2, IFFO1, CYP1B1, FAM193B, PCLAF, PRR11, SURF1, KBTBD3, NUSAP1, DNASE1L3, GSPT1, DCAF8, AKR1C1, PRG4, MTUS1, ALDH1A2, CXCL8, HOXA5, CFAP97, TPGS2, POLDIP3, COL3A1, INS-IGF2, RBM26, ALDH18A1, METTL1, CCL2, DOCK6, CSNK1D, A2M, CIAO2A, LMO2, ATP6V1D, CSTB, DBT, MYO18A, MIER3, ZMYM5, SPG21, SLAMF9, CX3CL1, RIT1, TMEM60, EDEM2, ACBD6, HECTD3, PRTFDC1, MRAS, SRPX, XRCC1, BCOR, HAGH, FBXO8, DCUN1D5, PDGFC, ARSJ, IKZF5, SIRT2, KIAA0319L, TBCK, FABP3, HSD17B10, RIN3, BTG3, SIAH2, FCGR2A, S100A8, COMMD7, ELK4, TSTD1, IMP3, ATPAF1, ICA1L, TPP1, RAN, MTMR6, EBPL, RAB1A, IFT57, CCL20, RTN1, IL1RN, TMEM123, PARP1, FTSJ3, MGP, ANGPTL2, ZNF622, ETV5, TRIM37, ZNF281, RPL10L, SSRP1, DNAJC2, GK5, PURB, DMAC2, CD48, TRMT6, TREM1, CEP89, THUMPD2, GAL3ST4, ATP2B1, MYOC, SARNP, EGR3, TRAPPC2, NUDT5, TTBK2, KPNA2, ALG2, MRPL47, MAML3, ZBTB2, EXOC5, CAVIN3, UGGT2, APOE, FCGR2B, VSIR, SLC25A20, C1orf35, SCRN2, ADAP2, SGPP1, OAZ2, OTUD5, RBM47, PKD1L2, EXT1, BHLHE41, ZZEF1, ALKBH6, VPS41, MAP3K7, EMC7, BATF3, IGFBP5, MRPL38, LSS, CLPTM1L, CDR2, PLD3, MAP4K5, ACIN1, LDB3, RNF126, TIMCC, ARHGAP20, MYO10, AP3D1, TBC1D2B, PTGIS, BRCA1, SDE2, ABCA5, ADGRF5, C16orf89, CUL2, GCN1, HMCN1, TMEM9B, CASP1, TTC32, SMC2, S100A14, CP, SCARB1, SYBU, NDRG3, PLPP3, PDIA4, DDHD1, LMOD1, KHDC4, PCED1A, KLF7, ITGAX, WIZ, JAML, SUCLG1, ZDHHC3, LAMB1, ZXDC, B2M, ZNF652, NRAS, HPGD, CD248, TIMP4, H2AX, FECH, ENPP2, BECN1, BLVRB, KMO, THOC5, SEC31B, DSTYK, ACAA2, STAT2, BACE1, DMXL2, CYP2R1, UBA7, USP22, NOC2L, WBP2, SETSIP, MEOX2, LDB1, HAVCR2, GPATCH2, GGA3, PHF19, CLDND2, DRAM2, CIAPIN1, PLEKHH3, HMGB2, RWDD4, MB21D2, PIGP, NFATC2, NDC1, OARD1, ALKBH2, SSBP3, NAAA, PDIA6, POLE3, VSIG4, NINL, FBXO33, NIN, ADCY6, ABCC9, CSRP2, ADGRL1, DHPS, B4GALT5, SLC37A3, TP53BP1, NPY1R, DLG5, PIEZO1, PRDM4, TOMM70, CILP, ADAMTS1, CAMSAP1, LCP1, CAMK2D, DNMT1, LAPTM5, SETD3, GABRE, PIGO, CHI3L1, CARD16, SAFB2, DHRS9, KPNA3, PATL1, PIK3IP1, MCTP1, TAF5L, IDH3B, NSMCE3, ITGA5, CLTB, SPIRE1, DZIP1, METTL8, KIAA2013, CD1C, SHQ1, PABPC4, PELI1, ANXA2, FDX1, UBE2Q1, SIGIRR, NOB1, CYBB, RPGR, FMNL3, BTG1, IL18, PRELID3B, ZMAT3, AP1S2, BBS2, SYNJ2BP, ACTA2, PTPRC, ZNF335, STK10, GPR75-ASB3, ADAMTS15, TNC, MED26, CHMP1A, GRSF1, BTBD10, CPM, SEC24D, AP2S1, TRMT1L, XPO1, SESN3, CCSAP, KLHL21, ZNF25, GNPTAB, ENC1, MORC4, GOLM1, GPR183, LRRC59, ACOT8, GSN, ANGPT2, SHARPIN, ALDH6A1, RILPL2, MTX3, AMFR, CPVL, TSTD2, ARL4C, ETS1, CD9, AMIGO2, RAB23, MAFB, ZDHHC9, SINHCAF, HBEGF, TM2D3, PCBD1, RAB43, PDE4C, CHMP4A, RAPH1, NNMT, SNX8, SLC25A39, PALM2AKAP2, SLC5A3, CYBA, ACP5, CCDC186, KIAA0408, UQCRHL, TEP1, LYPD3, MEA1, PPP3CB, IL7R, KAT2A, PRAG1, GLUL, CLEC4E, MRPL13, ROCK1, SEMA4C, TXNL4A, SUPT4H1, MTMR10, DOCK7, SHE, SLC17A5, ZNF561, NEDD9, TRMT1, GIT1, HMGN2, ABR, GOLPH3L, CEP120, SVBP, PIGN, CENPC, APOC1, SUMF1, MLLT3, MUSTN1, CST3, JMJD1C, DPP7, SEMA3E, KIAA0930, AARSD1, RALGPS2, VWF, HAUS6, SLC12A6, PPP6C, GPCPD1, ATP6AP2, TBC1D9B, C6, ARHGDIB, POU6F1, NOX4, TASOR, DIMT1, TSPYL4, EMC3, PDGFD, BRAP, TMEM119, DENND1A, FAIM, TMEM220, URGCP, SLC10A3, OTUD4, DVL2, HPS1, CTSO, ILRUN, SLC66A2, ZCCHC8, C1RL, STIMATE, SLC35D2, RSBN1, YWHAE, APH1A, HDDC3, ACACA, TMEM223, ADAMTS2, CCL4, PIP4K2B, CLEC14A, DOK2, PEPD, RC3H2, RFX5, TMEM184B, CD69, NR4A3, SGSH, TRPC4AP, CTSF, NKRF, ABHD3, SRXN1, TM2D2, CIB1, POSTN, CCDC112, FEM1C, MT1A, ZFAND5, UBXN6, MANF, ANXA6, NVL, PSPC1, DHX58, BCAT1, SART3, EFNB2, ARF3, TASP1, LAS1L, PRKACA, DEK, SNUPN, PAQR3, NDRG2, CD53, SRA1, POMGNT2, MMS19, CSF1R, ASAP3, GUCD1, INHBA, ATG2B, CXCL14, RBSN, ACOX2, XPO5, UBQLN1, CACUL1, WASL, H1-2, ZFAND2A, MIDEAS, ITFG1, ATOSB, AK6, STK17B, ABCB10, EEIG1, TRIM23, RANGAP1, LGALS2, ZNF428, MOAP1, TRPS1, LPGAT1, FBN1, FAM171A1, WDR45B, RRP12, CLDN5, TMEM185A, YWHAH, PTK2, ECI1, MAPK3, DTNBP1, GASK1B, EFS, NRIP1, MAPRE1, THBD, TOP2A, PTCD1, OLR1, AGAP5, PIK3C2A, C8orf88, NFKB1, PLAGL1, KBTBD2, IFI30, CSF3R, MAP3K12, TPRA1, AP4B1, AP1B1, NDUFB7, SP110, GAS1, LARP6, HSPG2, ACADL, BID, CS, RNF141, PAICS, DCBLD2, ANKFY1, DIABLO, APBB2, TRIM4, EZH2, SARAF, HPS3, ACTB, RFX7, CCR1, NPHP3, LPXN, PDSS2, HEG1, ZNF251, KDM5B, PLAAT3, SIPA1L2, EIF4E, QTMAN, COPS5, GSK3A, ADIPOR1, SREBF1, CANT1, ZNF746, ABHD17A, SEMA3A, MEF2C, PIGC, AKT1S1, CRYZ, CPNE1, B4GALT4, DCUN1D1, CH25H, COG4, ODC1, PIK3C2B, PGAP1, AMPD3, PRSS23, RNF103, MTHFD2, PDGFRB, TMSB4X, CCN1, CXCL2, ENAH, ATP9A, TBCCD1, SLC22A17, SNX13, BTBD1, SLC35F2, STK40, SFMBT2, CCDC80, FBXL3, SGMS1, TBC1D20, ITGB1BP1, ACTR8, GBGT1, KCTD12, ATP13A3, BPNT1, MAD2L2, PSMD12, GLIS3, MGAT1, DHCR24, DCTN1, STMN1, PLEK, DUSP6, GALNT4, ASCC2, PTGES, ANKRD50, MACROH2A1, GPR161, IGFLR1, FTH1, CKS2, HCST, PTX3, NXF1, BMP4, UQCRFS1, TPMT, ULK3, LGI4, MRC1, PHKG1, MAF, PDE4B, PACSIN2, FN1, MBNL3, PAMR1, CYP26B1, SLC19A3, NPC2, MEX3D, TFCP2, AQP1, CTBS, BRD3, NCEH1, ADGRL4, P3H1, CHML, DPP4, SELENOP, SLAMF7, CILK1, CDK4, RBM18, VEGFD, FGR, SNX19, GDE1, DHX36, NINJ2, PFDN2, TIAM1, RHBDF1, PREX1, LYSMD3, SFRP1, FKBP15, CALCRL, SLC7A6OS, LY86, CDC42BPA, LTBP2, GAK, SELPLG, RARG, HIVEP3, ITGAE, CDK11A, SPAG17, CD300LG, GDF10, TICAM2, CD93, CINP, TRAPPC6B, ERG28, PDCD10, ZNF598, MGAT4B, TBX3, DVL1, PRXL2A, ELF4, MLXIPL, FZD8, CCL8, TMPO, PRICKLE1, MRPL14, PHC3, EIF2AK2, MFRP, ZBTB21, ULK2, PLIN3, TMEM9, FCN1, EVI2B, PNMA1, VNN1, AKTIP, ANKH, FGFR2, DEPP1, FZD4, RAD1, GLRX, UBE2W, HOXA7, BRF1, GCLM, ARHGAP30, TWIST1, GNAQ, ABCA8, ACAA1, SRPK1, LPCAT3, TAPT1, SLC1A4, RP9, CCRL2, TNIP2, WASHC5, CBX4, CKAP5, SLC35A2, GPX1, ZNF787, TNFSF14, QRICH1, POLE, PDE1A, H2BC11, LIN54, NLRP3, DENND1B, ADAM12, ARL8A, MCFD2, STEAP4, GAREM1, ARRDC3, DENND4B, AVPI1, TMCC1, MRM2, ATP6V1E1, ACSL4, ADAMTS4, GIT2, MCCC1, PRMT5, SMC4, PTGS2, PLA2G2A, HLA-DQA1, KLF6, ARPP19, GSS, RIDA, PHLDA1, BCAS2, FAM13C, VTI1B, NDUFAF4, GNB4, DNAJC9, IGDCC4, LYPLA1, GNA13, CLEC7A, PLEKHG5, PAG1, ZFP36, PJA1, CRY1, MPEG1, GBA1, ADAM8, IFIT2, SERTAD3, ARHGAP32, RCAN1, INTS1, ORC5, TBX15, SACS, MAP3K11, DMD, GSDME, RRM1, EHD1, FBXO42, ECE1, OLA1, SCN9A, DYNC1LI1, CRABP2, HDHD5, COPB1, KDM2B, ADI1, CDH11, CWC22, CPOX, CTNNBIP1, TMEM192, ZNF704, RNF44, REPS1, DOCK10, CRYAB, PNPLA7, NCKAP5L, CCDC149, NPDC1, HSD11B1, ABHD15, CHPF, CHST15, SSBP2, USP48, AAK1, FLII, PIK3R3, YWHAQ, LOXL3, NCBP2, INPP5K, CCT8, APOLD1, MOCS2, KANSL2, MARF1, SLC7A8, C4orf46, ARSA, PPM1F, CD86, PDGFB, CTSD, ERH, PTPRE, CAMTA2, AAMP, SMAD7, GMFG, MGLL, TSC22D4, IMPA1, THAP4, TBX18, KIF9, RAB11FIP1, IBTK, RILP, RAB34, RAB30, C1GALT1C1, PLD1, TRIM47, MEGF6, CTDNEP1, CA12, SCMH1, FMO2, MTIF3, RGCC, COXFA4L3, SPARCL1, EPAS1, NREP, KLF12, MKI67, WLS, LHFPL2, KCTD13, GTPBP2, APMAP, NELFA, NOTCH3, ACTN1, VIRMA, FSTL1, FAM120AOS, CYP27A1, TLN1, MXRA7, H1-10, HELZ2, GM2A, CPLANE1, CDK17, G0S2, TRPM7, GBP4, RCC2, FCMR, PSMG3, MCM7, C3orf62, TNS1, GLMP, OBI1, NID1, ARAP1, CHCHD10, ELL, SAT1, SLC15A3, ALG14, TNFAIP6, PLAUR, CLN6, RNFT1, C1QTNF3, WDR47, HMGCS1, ANKRD10, MCM6, PLEKHG4, TOPBP1, CMA1, IRX3, AFAP1, MIX23, SFRP4, RBM12, APBB1, NSMAF, RAF1, ITPK1, SLC33A1, PIGH, TNNT3, BCHE, SH3PXD2B, ADRB2, TAGAP, GOPC, PATZ1, CSNK1G1, IGFBP3, GPR155, ADA, ARSB, ARL16, CD14, ECPAS, GLOD4, PHF23, BOLA3, H2BC21, DHFR, ZC3H4, DUSP10, DMAC1, COL1A2, MCUR1, CDIP1, RPS6KA3, FUCA1, HEBP1, ATL2, LGMN, P2RY13, CLASP2, RAPGEF1, CLMP, NEDD8, FLNA, EIF1AD, MTOR, RND1, TP53I11, GSR, MAPK9, PTGR3, RORA, ANXA11, GPKOW, PLA2G12A, LILRB5, INTS11, HMGB1, PSME3IP1, RFX2, CCN2, AKAP8, TMX4, SPTSSA, EZH1, SUN2, RNF130, IRF7, PMAIP1, NFYB, GIGYF1, SNX6, THY1, TNFRSF10D, ABCC5, C7, PLXDC1, PHLPP2, CIAO2B, VAMP4, ZMYND8, GTF2A1, NDUFAF1, CD58, MLF2, MTHFR, ZNF512B, GCC1, STON2, RAB11FIP2, SHPRH, TPM4, CLCN7, TRABD2A, MED14, S100A9, TRAPPC8, SERPINB9, SDS, NAGPA, PEX1, TSPYL5, PCGF2, HNRNPU, HPS5, CCDC34, UBE2H, MED6, MRGPRF, LRRC4C, PPP3R1, RGS5, ATXN7L3, MAP1LC3C, ABRACL, GALC, ZBED5, DIP2C, NCF2, PID1, FBP1, FANCG, RUNX1, RAB28, MS4A6A, GAPDH, SDF2, RAC2, VPS54, R3HDM4, CD74, ENTR1, NMI, PGAM4, B4GALT3, UBAC1, CXCL3, HMGN1, CHFR, COL5A3, LMF2, PCBP4, CSRP1, CALHM2, AP3M1, CALM3, OLFML2A, QDPR, COX7A1, TMEM107, TNFSF8, CIRSR, COLEC12, NR1D1, VCF1, SCARB2, LRRC25, NPL, RPS6KA5, ABHD14B, ZBTB41, HPGDS, GNLY, PLA2G7, SPG11, UBA6, UPF3B, SLC25A13, ECHDC2, PIK3CG, USP36, ELF1, MFHAS1, PPIA, COBLL1, SHOX2, SLC35F5, DAGLB, PGAP3, FLCN, NADK, CXCR4, PPP1R3B, NOP10, LUZP1, CALM2, TAF9, MCOLN3, LMAN2L, WDR59, MUL1, MAFG, LILRA6, CAMK2G, CDK2AP2, CCR7, SEC23A, FYB1, CTBP2, ATOSA, YWHAG, COTL1, RASGEF1B, DSC2, ITGB2, NSMCE4A, CAPRIN2, CCL14, TEX261, CENPF, CD209, PGRMC2, GTF3C1, KYNU, HECTD4, HAS1, H2AZ1, GCFC2, MARCO, CENPU, ZNF516, CTSC, YPEL3, CD83, GOLGA3, IL10, IFT22, C2orf68, HDAC3, ELOVL1, DDX51, KDM5C, PHLDA2, AOAH, RASSF2, MLH3, FCER2, SEMA3G, GHDC, OAS1, CDK6, H4C3, FOXJ3, COX11, SLA, RNF168, PRMT9, NDUFC2, FKBP11, ANKRD27, GSAP, TMEM167A, CCDC43, COL4A2, SFXN4, MRPL11, PTPN14, MIS18BP1, ARC, ALDH1L2, SEL1L, C6orf132, SERTAD2, MYO1E, ARHGAP9, TPSAB1, ANGPTL5, WDR82, CBX6, TOP2B, ARHGAP17, TADA1, CD163, ZBTB44, TMCO4, CCDC71L, SCRIB, THBS1, HOXB3, SEMA6A, OGN, AFF3, HSPD1, CBX7, GTF3C3, COMMD8, DBI, SLC9A1, RALGAPA1, GUSB, CEP85L, SERPINA3, TM7SF3, RAB40B, CYRIA, POLD4, KCTD9, SMAD9, SOS1, USP4, AQP9, IRAK1, PGP, ACYP1, CD68, CDC42EP3, PHF10, RHOBTB1, SLC19A2, PIKFYVE, SSR3, TTN, ACSL1, PAN2, TPPP3, RUNX3, TMEM41A, ANXA5, FARSA, LYZ, TTYH3, LNPK, DDX39A, ANPEP, SYVN1, TNMD, ESCO1, ZNHIT6, BCL7C, DNAJC14, CCL3, VIM, IWS1, GOLIM4, ZNF337, ETV1, UBE2J1, CLEC10A, CISH, CSTF3, STX5, AP1AR, TGFBRAP1, HIVEP2, ARPC3, EGR1, CDK5RAP1, HSPH1, NUMB, MT1X, PLA2G4C, S100A16, C1orf52, FCGR3A, FRAT2, NRIP3, CNOT1, SCARA5, TUBGCP2, PPP1R9B, CMKLR1, OASL, NPC1, SLC39A6, PYGL, RECK, MNDA, GNE, MIMS1, RAB5C, PREP, TYMP, SGK1, CKAP4, RBM22, GSTO1, TDP2, FRYL, PFN2, SPP1, VWA8, SMAD2, TOM1L2, ALS2, TRIM65, IGF2BP2, FAM222B, PIGK, TVP23C, LIPA, ELMO2, BRMS1, NID2, IMPDH1, BRD9, LPCAT1, CRTC2, HYOU1, CTDSP2, TNPO3, LSM10, PIK3AP1, FOLR2, PI16, BRD10, FUBP1, UBL4A, SLC23A2, SYTL4, MYDGF, PLCB2, CHST11, WDR91, IQCN, CXCL16, MTMR4, NAPB, TTC7B, AGPAT4, UBP1, ZDHHC7, UQCC1, NUP88, CYB561, JOSD1, FILIP1L, FAM168A, TMEM100, KLF10, HIF1A, COPRS, TUBA4A, EGR2, OSBPL10, DEDD2, CRLF3, RRAD, RRM2B, SPDL1, FAM114A2, CYP51A1, FXYD6, FCER1G, RCBTB1, EIF4ENIF1, ARPC5, RBM12B, POU2F2, PHC2, PIGA, NSL1, HERC1, JUNB, AMT, SRGN, ZNF117, RANBP10, SLC17A7, DEDD, COL8A2, RETREG3, PTPN2, ARHGEF11, CTSL, COL6A1, CAVIN2, COPZ2, LIN7C, PEG3, TYROBP, COL1A1, IARS1, CLMN, NAIP, PLXNB2, C19orf12, AP1G1, PLTP, ASPN, SERP1, LAIR1, NES, TBC1D10B, C1orf162, MXRA5, ZNF318, YIPF1, SLC75A1, AMBRA1, G3BP2, MCRIP1, TRERF1, CERK, ASCC3, CSNK2A1, ASAH1, MEX3C, HSPA6, AIFM2, RRP7A, MTMR12, INO80C, FBXO30, MYO5A, SHISA5, CEBPA, GNB5, CTSH, CYRIB, AMOTL2, ZSCAN18, FILIP1, C1QB, SLC2A13, RETSAT, SNTB1, RAPGEF6, ME3, EVI2A, ANKRD36B, CDK19, LCP2, RERG, MMD, ARHGAP18, POLR3K, GPATCH4, DPH6, MZT1, MBD3, FNIP1, USP19, USP12, TGFBR3, ARL6IP1, CPA3, SLC43A3, OBSL1, SETD7, BUD13, TTC5, RILPL1, M6PR, NOC3L, HDAC8, WSB2, SPOCK1, NME3, POFUT2, WDR1, LRRC32, YES1, PMVK, POMZP3, C1orf198, PDLIM3, SHTN1, DNASE1L1, CCL13, ACAD11, EMB, SLC30A1, PDZD11, EMCN, TRIL, HEATR5A, HCAR2, FBXO31, BCLAF3, C1QC, KANSL3, ABCA1, FAM107A, TRIAP1, DUSP8, ACKR3, SLC25A29, F3, BIN1, PSMG1, GRN, RRM2, RRAGD, NBPF10, GATM, TBC1D16, VSTM4, BNIP2, CD2BP2, MED27, R3HDM2, TOMM34, STAT5B, HAS2, G6PD, SUSD1, MAP3K5, CUL4B, NDST2, GBA2, PSMA5, S100A10, LANCL1, MMGT1, CCDC14, ATG2A, PARL, FASTKD5, LOXL2, PRPF19, PTTG1, TUBA1C, PIP4P1, VDAC1, MYLK, PLBD1, TSR1, SLC16A1, CLOCK, BCL7B, LOX, RNF19B, FOSL1, SF3B4, ENTPD4, SIK1, TEPSIN, IL1B, STYXL1, ZDHHC21, TENM1, SYMPK, PISD, ELP1, POLR3GL, LRRC2, CORO7, USF3, HDHD2, DUS1L, DNAJC18, CMAS, PTAFR, PDCD2, ZFYVE1, MT2A, ST6GALNAC4, TRIM25, MT1E, HCLS1, HIGD1A, H2BC12, DSEL, GBP1, STAT1, ANTXR2, TMEM54, PIK3R4, ZC3H8, UCP2, CDK1, IL15RA, CAPG, GCSH, HLA-DRB3, GON7, BST2, ACBD5, VOPP1, TIMP3, SMNDC1, TXN, PPIF, LMBR1L, EHD4, MAPK10, NOP16, TM9SF1, CAMKK2, FBXL4, CYTH3, TK2, APTX, S100A6, ENO1, NSUN5, EIF4G2, NHSL1, ISY1, RYK, ZNF331, PNPLA8, ISG15, FCGBP, PYGO1, MYO19, CARS1, PDE6D, PLOD2, RYBP, MPC1, COA5, PARP12, EEF2, TP53INP1, TMEM131, SYNE3, ARAP2, SLC39A8, GOLGA1, DPY19L1, RHOG, OPN3, EOGT, CHSY1, COL5A2, IPO8, NCBP3, SLC9B2, DHRS12, PKM, SAP130, RNF144B, MELTF, BIRC3, TRIM11, PLA2R1, FAT1, SPON2, SAMSN1, PIGF, AKR1B1, WIPI1, ZHX3, DIAPH1, CPNE8, AGTPBP1, NIBAN2, TRANK1, PENK, ASAP1, DDT, LPL, TNFAIP3, GEM, MED19, APP, SLC18B1, LATS1, LIMS2, KCNT2, CXCL1, B3GALNT2, TRAPPC1, SCRN1, ALG9, IRGQ, YY1AP1, FAM107B, GALNS, GRB2, UBE2G1, RNF6, FCER1A, RHBDF2, RASSF1, TOP1MT, MRPS33, P2RY14, PI4KA, RASD1, CENPW, TTC28, MAP3K6, DGAT1, OSBPL3, FKBP1A, MZT2A, HMOX1, SLC25A30, TAF10, ST8SIA4, SLC11A2, THYN1, EIF4A3, DPP8, TGDS, EBF2, MFGE8, VCPKMT, CCDC92, SIN3A
